Paper: PMC5083975
Source: Rummagene, which extracts columns of genes from supplementary tables. Genes are given as human symbols even where the study used another organism, and not in the table's order.

Column: nutrients-08-00586.nxml--Lesion_Level
Caption: out of these twenty participants agreed to take part in the follow up study (**Table 1**)  Participants’ characteristicsC7C6T4T1C5L3CPT5-
Genes (5): C5, CP, C6, C7, CD4
